Paper: PMC6134756
Source: Rummagene, which extracts columns of genes from supplementary tables. Genes are given as human symbols even where the study used another organism, and not in the table's order.

Column: 13567_2018_585_MOESM4_ESM.xls-31_dpi-Unnamed_2
Caption: only during the infection with one of the isolates (Additional files 1, 2, 3, **4**)  Additional file 4. Differentially regulated proteins in response to ASFV infection (31 dpi). Changes of expression of all proteins altered after this time after infection
Genes (25): ACTB ACTG1 ACTR2 ACTR3 ALB ANXA5 ARPC2 CALR CDC42 COMT CPNE1 GALM GNAI2 GSTP1 HADH HPRT1 HSPB1 LAMC1 PGAM1 PSMA1 PSMA6 RBP4 SERPINB9 VIM VPS29

Column: 13567_2018_585_MOESM3_ESM.xls-7_dpi-Unnamed_2
Caption: upregulates a larger number of proteins than the virulent E75 strain at days 1, **3**  Additional file 3. Differentially regulated proteins in response to ASFV infection (7 dpi). Changes of expression of all proteins altered after this time after infection
Genes (42): ACTB ACTG1 ACTR1A ACTR2 ALB ANXA5 ARHGDIB ARPC2 CAPZB CASP7 CLIC1 CNDP2 EEF1D ESD GALM HBA1 HNRNPF HNRNPH1 HNRNPH3 HNRNPK HSPD1 IGH IGL LDHB NDUFA10 PCNA PITPNA PPP2CB PRDX1 PRDX2 PSMB10 PSMB7 SRI SSR4 STMN1 SYCP3 TUBB TUFM VIM VPS29 WDR1 YWHAG

Column: 13567_2018_585_MOESM1_ESM.xls-1_dpi-Unnamed_2
Caption: only a few intact cells being present, mostly corresponding to infiltrates of ASFV-infected macrophages [**1**]  Additional file 1. Differentially regulated proteins in response to ASFV infection (1 dpi). Changes of expression of all proteins altered after this time after infection
Genes (45): ACTA1 ACTA2 ACTB ACTC1 ACTG1 ALB ATP5F1A ATP5F1B CAPG CBFB CNDP2 COL6A3 CRP EEF2 FSCN1 GALK1 GAPDH GC GDI2 GTPBP1 HNRNPH1 HPX HSPA1B HSPA5 HSPB1 IDH1 IDH3A LCP1 MAPRE1 PCBP1 PGK1 PGLS PRDX1 PSME2 RPSA SERPINA3 SERPINB9 TF TMOD3 TPI1 TPM2 TUBB VIM YWHAE YWHAQ

Column: 13567_2018_585_MOESM2_ESM.xls-3_dpi-Unnamed_2
Caption: number of spots in common that change after infection with the two isolates (36, 6**2**)  Additional file 2. Differentially regulated proteins in response to ASFV infection (3 dpi). Changes of expression of all proteins altered after this time after infection
Genes (66): ACTA1 ACTB ACTG1 ALB ANXA5 ARHGDIA ARPC2 ATP5F1B CA2 CAPG CAPZB CLIC1 COL6A1 COTL1 CRP EIF5A ENO1 ENO3 ESD FTL GDI2 GLOD4 GNA12 GPX1 HNRNPDL HNRNPH1 HSD17B14 HSP90AB1 HSPA5 IDH3A LDHB LMNB1 MAPRE1 NAPA OAT PARK7 PDIA3 PRDX2 PRPS1 PRPS2 PSMA6 PSMB4 PSME1 PSME2 RAB1A RNH1 RPSA SARNP SEC13 SERPINA1 SERPINB1 SERPINC1 SPAG1 SRI TBCB TF TMOD3 TUBA1B TUBB TXNL1 UBE2K VIM YWHAB YWHAE YWHAG YWHAZ

Column: 13567_2018_Article_585.nxml--Unnamed_2
Caption: post-infection tested. The most dramatic changes found affected lymph nodes from pigs infected with E7**5**  The top proteins with the largest change in expression in response to E75CV1 infection (31 dpi)Gen nameACTR3HPRT1LAMC1ALBHADHGNAI2PSMA6SERPINB9IGKCCDC42HNRNPHIGHG3GSTP1GALMCALRRBP4VIMCPNE1HSPB1
Genes (16): ACTR3 ALB CALR CDC42 CPNE1 GALM GNAI2 GSTP1 HADH HPRT1 HSPB1 LAMC1 PSMA6 RBP4 SERPINB9 VIM
